Source: Rummagene, which extracts columns of genes from supplementary tables. Genes are given as human symbols even where the study used another organism, and not in the table's order.

Genes (11): ABL2, CAVIN1, CLOCK, GAPDH, IRS1, MAP1B, MAP2, PRC1, PRICKLE2, SBNO1, SKP1
Column: 13046_2021_1861_MOESM8_ESM.xls-Sheet1-GENE
Caption: The primer sequences (Sangon Biotech, Shanghai, China) were available in Additional file: Supplementary Table **1**  Additional file 8

Paper: PMC7863448
